Paper: PMC7442743 (part 3 of 3)
Gene lists read by software from the paper's tables and supplementary files (Rummagene). Names were converted to human gene symbols, whatever the organism studied; row order is not kept.

Column: NIHMS1605899-supplement-1.xlsx-ST3a_caSLE_clusters-Unnamed_40
Genes (100): MTDH HERPUD1 TMBIM6 P4HB SEC61G TPD52 TXNDC11 DNAJB11 RPN2 ITGB7 MT-ND1 SEC61B LMAN2 IGLL5 NDUFA1 KDELR2 ERP29 ATP5F1A TAPBP PPIB COX5A SUB1 PIM2 TMED2 RPN1 SEC61A1 MT-CO2 SPCS2 HLA-C HM13 SSR4 MT-CYB CD79A MZB1 CALR CD74 MYDGF FKBP2 LMAN1 HSP90B1 CYBA OST4 SERP1 PDIA3 DDOST ERLEC1 FKBP11 ATF4 GNG7 PDIA6 COX7A2 HLA-B RPL36AL HSPA5 SPCS1 SDF2L1 CD38 CUTA COPE MT-CO1 TMEM258 TRAM1 HLA-A PRDX5 SEL1L3 TMEM59 RABAC1 XBP1 TMED10 ZBP1 VOPP1 PEBP1 PSME2 CLIC1 PLPP5 SPCS3 PDIA4 SLAMF7 IDH2 UBE2J1 MANF SEC11C CD59 POU2AF1 TMED9 CD27 DAD1 UQCRQ OSTC ITM2C MT-CO3 SELENOS B2M SSR2 SSR3 CRELD2 TNFRSF17 DERL3 ISG20 EAF2

Column: NIHMS1605899-supplement-1.xlsx-ST3b_caSLE_Mono-Unnamed_1
Genes (99): RNF213 IFI35 CES1 OASL IFITM3 NEXN IFI27 HMGB2 SERPING1 S100A8 CTSD CD163 MNDA EIF2AK2 PSME2 IFI44 XAF1 SPTLC2 RNASE1 IFITM1 CD14 IRF7 GRN LGALS2 UBE2L6 LYZ RNASE2 IFIT3 LY6E FCN1 SAMD9L PSMB9 LGALS1 PARP14 PLAC8 TNFSF10 IFIT2 BLVRA FOS ISG20 DTX3L FKBP5 NCF1 TNFSF13B OAS3 RSAD2 RNASE6 IFI44L IFI6 VAMP5 TRIM22 CLU MT1X CHMP5 PLSCR1 IL1R2 STAT1 NT5C3A OAS1 HERC5 GIMAP4 JUN OAS2 MT2A USP18 TMSB10 CAPG CLEC4E TMEM123 GBP1 CMPK2 APOBEC3A LGALS3BP CCL2 GMPR STAT2 IFIT1 MX2 SAMD9 MYL12A IFI16 S100A12 TYMP B2M IFITM2 MS4A6A BST2 GPX1 SCO2 S100A9 RABGAP1L SIGLEC1 SELL ISG15 MX1 LAP3 FCGR1A PARP9 EPSTI1

Column: NIHMS1605899-supplement-1.xlsx-ST3b_caSLE_Mono-Unnamed_5
Genes (97): PROK2 NAIP MT-ATP6 BST1 S100A8 CLEC5A S100A9 CD14 ATP5MJ SORL1 GCA HK2 LTB4R CD93 RAB27A CLEC4D SERPINB1 PLBD1 UBR4 LTA4H SH3TC2 MT-ND4L PADI2 SERPINB10 CTSD MEGF9 MT-CYB METTL9 TPT1 FOLR3 SLC2A3 CMTM2 VNN1 ADAM19 WLS CARS2 LRRK2 ARHGAP24 CRISPLD2 IVNS1ABP HP CD36 PGD ABHD5 ALOX5AP CPD RPS3A ALDH1A1 CSTA GPX1 ZBED11 EMB MSRB1 CREB5 PYGL F5 VNN2 LGALS12 STEAP4 CYP1B1 GASK1B TMEM91 FCAR MRPL33 SELL PADI4 CSF3R CES1 BASP1 SLC40A1 MT-ND3 MT-ND4 QPCT NRG1 CKAP4 CDA IRS2 MT-CO3 RPH3A HMGB2 RBP7 ITGAM VCAN RETN CXCL1 ENTPD1 S100A12 LYZ MGST1 CATSPER1 RFLNB SERPINB2 CXCL8 NUP214 MT-CO1 MCEMP1 RPLP1

Column: NIHMS1605899-supplement-1.xlsx-ST3b_caSLE_Mono-Unnamed_9
Genes (97): LYZ CLEC10A MT-ND2 PCBP2 RPS4X HBEGF IDS HLA-DMA HLA-DMB RAB11FIP1 FCAR OSM CD74 SGK1 PHLDA1 IRF2BP2 RPLP0 MYADM EEF1A1 MT-ND4 CEBPD YBX3 ARL4C RPS23 THBD ATP2B1 RGCC MIDN KLF4 EIF4B MT-CO2 MT-ND3 RPLP1 JUND FOSL2 EEF1B2 RPLP2 JMJD1C CPVL FOSB TAGLN2 GPX1 RPL4 RPL6 VIM RPL21 MT-CO3 RPL13 RPL9 CSF3R RPL13A GABARAPL1 RPL10 RPS13 NR4A2 RPL23 PID1 TIPARP MT-CO1 PABPC1 IER3 CYP1B1 RPS27A PTPRE CTNNB1 IL1B CD44 RPS24 RPL7 EIF3L EIF1 CRTAP MT-ND1 RPL3 GPR183 RPS6 TPT1 PPIF RPS3A HLA-DRA RPL34 HLA-DPB1 CDKN1A MT-CYB MT-ATP6 AHNAK LMNA OLR1 RPS14 BHLHE40 ID1 RPL22 RPS8 RPL5 KDM6B LGALS2 EEF2

Column: NIHMS1605899-supplement-1.xlsx-ST3b_caSLE_Mono-Unnamed_13
Genes (97): LYN MYL6 UBC NAP1L1 UNC119 YBX1 SLC25A6 HCK PPP1CA TCF7L2 MS4A7 SPN TUBA1B AIF1 RNASET2 S100A4 CD68 LTB TNFRSF1B CFD PTGES3 PTPN6 CYTIP CALHM6 OAZ1 FKBP1A ARPC2 PGK1 HSPA8 RPS29 RPS19 HES4 LILRB2 CAPZB RPS27 EIF1 RHOC ARHGDIB SPI1 LIMD2 HLA-DPA1 SAT1 VASP CFL1 SERPINA1 HLA-C FCGR3A CD79B TPM3 RPL8 HMOX1 CDKN1C COTL1 BIN2 LRRC25 PSAP FTL CTSC S100A11 MAPKAPK3 CIRBP ARPC1B IFITM2 HLA-B ADA CORO1A CSF1R RAC2 SOD1 EVL NACA CKB FCER1G EEF1A1 PILRA CD37 ARPC3 JUNB SIGLEC10 STXBP2 PFN1 CSTB DRAP1 RAP1B ACTB RGS19 LST1 TMSB4X HLA-E RPL41 BID RPL27A ABI3 TESC FAM110A CD52 FTH1

Column: NIHMS1605899-supplement-1.xlsx-ST3b_caSLE_Mono-Unnamed_17
Genes (100): MT2A S100A11 SPI1 GBP1 GPBAR1 DOK2 RPL41 HLA-DQA1 HLA-DQB1 LGALS9 NPC2 HES4 CAMK1 HLA-A TXNIP TMSB4X ISG20 LST1 HLA-DPA1 OAZ1 CYBA YBX1 PSAP CD74 IFITM1 TYROBP PSME1 FCER1G PFN1 HLA-DPB1 UCP2 HLA-C CST3 UBB MARCKS EPSTI1 TIMP1 PRELID1 LY6E RNASET2 WARS1 CFD CD52 HLA-DRA LILRB2 PSME2 TUBA1B ABI3 APOBEC3A VAMP5 IFITM3 RAP1B FCGR3A CALM2 CD68 DRAP1 C1orf162 IFI6 CFL1 RPS19 EMP3 HLA-DRB5 HLA-DMA RPS29 PSMB9 SERF2 CLIC1 UBE2L6 RBX1 ISG15 B2M IFITM2 FTL AIF1 TNFSF10 IRF7 CD63 JUNB PLAC8 GIMAP4 SAT1 ACTB CALHM6 CORO1A PSMA4 SH3BGRL3 HLA-DRB1 SERPINA1 FKBP1A IFI35 TMSB10 COTL1 HLA-B FTH1 VAMP8 RHOC ICAM2 RHOA LAP3 TYMP

Column: NIHMS1605899-supplement-1.xlsx-ST3b_caSLE_Mono-Unnamed_21
Genes (87): CCL3L3 ANKRD28 IL1A CCL3L1 HIF1A RNF19B CD83 CXCL8 IER5 CCL3 EHD1 CXCL2 TNFAIP3 IVNS1ABP FOSB LGALS2 ALDH1A1 PTGS2 ICAM1 CTDSPL BHLHE40 CLEC4E PIM3 TNF PNRC1 ZFP36L1 MXD1 AHR ZBTB10 SOD2 OTUD1 DUSP2 AQP9 NINJ1 TREM1 ZC3H12A ACSL1 MARCKS FCAR NFKBIA PTX3 SGK1 CXCL1 PPP1R15A BCL2A1 TNFAIP2 NAMPT PLEK PPIF ATP2B1 PHLDA1 EREG HCAR2 XBP1 CCL20 COXFA4L3 NLRP3 RIPK2 NFKB1 TMEM107 JUND BCL3 PDE4B PLAUR PPP1R15B IER3 SOCS3 KLF10 IL1B THBS1 HCAR3 PTCH2 NFKBID KDM6B PFKFB3 CXCL3 ARL5B KLF6 DMXL2 DNAAF1 TNFAIP6 CCL4 IL1RN G0S2 NFKBIZ PRDM1 RRAD

Column: NIHMS1605899-supplement-1.xlsx-ST3c_caSLE_pDC-Unnamed_1
Genes (93): CST7 KLRB1 BTG1 MAL GZMM SETBP1 RSRP1 TPRG1L MT-ND4 ANKRD44 MT-CO3 POGLUT1 BCL11B ANKRD12 ARAP2 XRRA1 PTPRC NDUFAF8 MT-ND3 ARGLU1 MIB2 SCRIB SOX12 FGFBP2 IL32 TPT1 AMY2B PCF11 LTB CLN8 MT-ND4L PRDM2 NFATC2IP ERLEC1 TXNIP MZB1 TRIR RNASEH2C TBX21 SLFN11 MAP3K2 SMCHD1 CD247 ARID1A MT-CO1 MALSU1 DNAJB12 TRABD2A MAN1A2 LCK NKG7 VPS13C EEA1 CD8A MT-ND2 MT-CYB NME3 CD3E CITED2 PDLIM5 MINDY2 GNLY RAB3GAP2 MAN1A1 SELPLG BRD10 TMEM141 SAT2 LRRC26 CES4A SLC66A3 MT-ND1 MEI1 CD3D MT-ATP6 RPL38 PLAAT4 MYC MT-ND5 CS CPT1A TRMO GZMA CD3G CD52 C12orf57 MYO1E DNASE1L3 QRICH1 PNISR KLRD1 SLTM MT-CO2

Column: NIHMS1605899-supplement-1.xlsx-ST3c_caSLE_pDC-Unnamed_5
Genes (83): CRY1 RAB11B CARF CLDND1 P2RX2 WASHC2A MORN2 THNSL1 ZNF526 MZB1 NCF4 DERL3 POLR1G EML3 GHDC YPEL3 TMOD2 TUSC1 PCYOX1L AAAS TRIM65 E2F7 VPS18 TMEM175 YEATS2 PLCXD1 MST1 SLC11A2 MIB1 CCRL2 SNX25 TAF9B SLC9A9 LRRC61 GFM2 SLC30A6 TSR2 RTN4RL2 LIN9 HIF1AN ZNF821 PODXL2 MYCL LRIG1 PIGX PAM16 RITA1 ZNF410 NTM NIPAL2 GABBR1 TMEM98 KCNC3 ZBTB9 TREM1 RFC3 CAMK1 NME7 CACNB3 KCNK7 WDR62 TBCCD1 F12 DACT1 COMMD3 DPF1 CLEC4E BRI3 ITM2C ZNF566 NEMP2 HHAT TREM2 ZNF517 LAPTM4B GPRC5C ZNF77 POMGNT2 ACVR1B USP9Y UBAC1 PLD6 CCDC191

Column: NIHMS1605899-supplement-1.xlsx-ST3c_caSLE_pDC-Unnamed_9
Genes (95): LGALS1 PLCB2 NIBAN1 C1orf56 CLEC11A ITGB1BP1 FBXO7 MYADM RABL6 RASGEF1B CHP1 HCK PPP1R14A LYZ EIF5A ZNF385A SET FGD2 DPYSL2 MTMR11 GABARAP PON2 SLC41A2 ZNF726 ABI3 CNOT9 LAT2 CTSV GIGYF1 PQBP1 ANXA2 CD86 RGCC PPP3CA CLEC10A CTNNB1 RAB31 CPVL HLA-DPA1 S100A10 ALDH2 RNF130 SPECC1 CRIP1 GOLIM4 PNO1 CLTB HNRNPH1 WTAP CBX6 KLF4 C16orf54 B4GALT1 KLHL42 HLA-DQA1 RPS6KA1 TMED4 HLA-DPB1 AXL FCER1A IKZF5 CDC42 NGFR RHOC ARF6 MKRN2 BASP1 CST3 TSTD1 CDC42SE1 MDM4 PTPRS LTK CFD UPK3A DLD RELT PABPC1 ASCC1 CSTB PDP1 C9orf72 NTHL1 ALAS1 SRSF6 COTL1 SPI1 YIPF2 TSPYL1 TRA2A FBLN2 CSK ADISSP PPP1CB IFI30

Column: NIHMS1605899-supplement-1.xlsx-ST3c_caSLE_pDC-Unnamed_13
Genes (99): PIM3 PSMB9 PLSCR1 S100A6 PARP14 EPSTI1 IFI27 MYL12B IFI16 COX5A IFI6 CD38 OAS2 EIF2AK2 TAP1 GPR183 JCHAIN TNFSF13B H1-2 IRF2BP2 STAT1 IFI44 RBCK1 IDH3A CLEC2B PLAC8 OAS1 UBC HNRNPC USP18 NFKBIA ATF3 LGMN HLA-B IFI35 TYMP LY6E FOS IFI44L MCL1 ID2 TRIM22 MYL12A CHMP5 ACTB ZFP36 CTSB IRF7 SRP14 CD83 XAF1 DUSP1 CD53 SRGN HLA-C MX2 HBB SAMD9L CHST12 MT2A LGALS9 HLA-DQB1 UBE2L6 CXCR4 PTMA TSPAN13 IRF8 TMSB10 HLA-A HNRNPA2B1 HLA-E BST2 ISG15 SHFL RGS1 SUB1 TNFSF10 IFITM2 SP110 PSME2 NT5C3A DDIT4 IFITM3 CKS2 TMSB4X CD164 ISG20 LAP3 RNASET2 PMAIP1 JUNB B2M HSPA8 HESX1 PSME1 MX1 DRAP1 H3-3B HERC5

Column: NIHMS1605899-supplement-1.xlsx-ST3c_caSLE_pDC-Unnamed_17
Genes (94): ACTN1 MT-ATP6 CD99 SAT1 DMTN CALM3 H2AC6 FAXDC2 CA2 NAP1L1 MAX TMEM40 CLU NT5C3A ENKUR MPP1 STOM CCL5 MLH3 TMSB4X LAMTOR1 GRAP2 H3-3A CTTN NRGN PTGS1 CTSA H2BC11 GPX4 RUFY1 FLNA CLDN5 TUBA4A MYL9 GSTO1 ESAM RAB11A MPIG6B ITGA2B FTH1 CAVIN2 LCN2 OAZ1 HLA-E RAB32 CMTM5 GFI1B HGD PPBP H2BC12 MTPN LMNA AKAP19 MYLK TREML1 PF4 MMD SPARC PGRMC1 ACRBP SH3BGRL2 RAP1B PDZK1IP1 SLC40A1 TSC22D1 RGS10 CD9 ODC1 CLEC1B GNG11 NCOA4 GMPR F13A1 ASAH1 TIMP1 MTURN RGS18 CAPN1 YWHAH ALOX12 PTPN18 GP9 SNN ITGB1 TUBB1 BEX3 SH3BGRL3 LIMS1 ILK MAP3K7CL PDLIM1 OST4 CARD19 PRKAR2B

Column: NIHMS1605899-supplement-1.xlsx-ST3d_caSLE_cDC-Unnamed_1
Genes (100): CD74 RPS3A RPS21 RPS27 ACTG1 TMSB10 RPL5 RPL3 RPLP2 HLA-DPA1 RPS28 RPL18 PABPC1 HMGN1 RPS14 RPS15 RPL21 RPL23 RPL4 RPL35A RPL13A RPL28 HLA-DRB1 RPL39 BTF3 UBA52 RPL11 RPS13 HLA-DPB1 RPL22 EEF1A1 RPL24 RPL31 HLA-DMA RPL37A RPL15 RPS4X RPL30 NAP1L1 RPL7 RPL38 RPL6 COX7C RACK1 RPS7 RPS24 RPS10 EEF2 NACA EIF3L RPL32 RPS3 RPL19 RPL27A RPL29 RPS8 RPS11 RPS2 RPS20 RPL23A HLA-DQB1 RPL9 RPL34 HINT1 RPLP1 RPL7A RPSA RPS29 RPL35 RPS9 RPL14 RPL36 RPS12 HLA-DRA SNX3 RPL27 RPL8 RPL26 RPS19 CST3 RPL13 FAU TMSB4X RPL41 RPL10A RPLP0 HLA-DQA1 RPL37 RPS5 RPL10 SLC25A6 RPS25 RPS18 RPS6 RPS23 RPS15A EEF1B2 RPS27A RPL18A RPS16

Column: NIHMS1605899-supplement-1.xlsx-ST3d_caSLE_cDC-Unnamed_5
Genes (96): C1orf56 CLMN IER3 MCEMP1 LMNA IRF2BPL RAB3D LAMP1 CFD CLEC4E KCNE3 TMEM176B AGTRAP FCN1 FCGR1A CTNNB1 TSPO EAF1 F13A1 TNNT1 EMP1 CAVIN3 FCAR RXRA DUSP6 GABARAPL1 NUP214 S100A12 CTSD QPCT CLIP4 MTMR11 S100A8 RNASE2 TREM1 VEGFA CYBB OSM PGD CEBPB MGST1 CSTA SERPINA1 ZEB2 DMXL2 NRGN G0S2 CCNY SLCO3A1 CKAP4 NINJ1 YBX3 HBEGF TMEM176A CYP27A1 NRG1 JUND KLF2 HPSE SLC7A7 B4GALT1 ASGR1 ITGAM FPR1 ID1 MXD1 C5AR1 KIF13A MARCO BST1 SAMSN1 GNS CD163 MS4A6A FTL MAFB TMEM170B IRS2 LYZ DOK3 UBXN11 SLC11A1 VCAN S100A9 FOLR3 CD68 TNFRSF1B CTSS APLP2 ADAM17 CD14 DNASE2 SORL1 HNMT CD36 LRP1

Column: NIHMS1605899-supplement-1.xlsx-ST3d_caSLE_cDC-Unnamed_9
Genes (100): MT1E SAMD9 DUSP1 CARD16 IRF7 IFI27 SP110 JUP GBP1 OAS2 MT2A OAS3 SCO2 HELZ2 MYL12A ZBP1 DDX60 RSAD2 PSME2 MX1 DDX60L UBE2L6 CIMAP1B PLAC8 IFITM2 IFIT3 NAPA LEPROTL1 LY6E AXL XAF1 CUL1 ISG20 SERPING1 SAMD9L ATF3 CMPK2 USP18 NT5C3A ISG15 HERC5 CD163 FOS TAP1 ARHGEF3 STAT2 EIF2AK2 RNF213 EPSTI1 IFI6 TRIM22 MX2 LGALS3BP IFI44 SSB MNDA CLEC12A OASL HSH2D PLSCR1 IFIT2 IFITM1 STAT1 LGALS9 APOBEC3A TNFSF10 IFIH1 TYMP CHMP5 JUN B2M ADAR CALM1 PHF11 RABGAP1L IFI16 IFIT1 IFI35 IL13RA1 SPATS2L CASP1 OTOF SELL SIGLEC1 KLF10 TXNIP PARP9 IFI44L OAS1 IFITM3 GMPR LAP3 PARP14 TMEM123 PSMB9 SHISA5 HLA-DRB5 BST2 SLFN5 PSMA4

Column: NIHMS1605899-supplement-1.xlsx-ST3d_caSLE_cDC-Unnamed_13
Genes (99): RPL6 RPS2 RPS3A RPSA CCL3 ITGB2 LPAR6 TYROBP CD1C IER3 EIF3D RTN4IP1 CLEC4A RPL3 BTF3 CFP CSTA ERP29 HLA-DMA HLA-DQA2 RACK1 RPLP0 HLA-DPA1 RPL26 JAML RPL8 SEZ6L JUNB RPL34 HLA-DRA RPS19 EIF3E RDH5 EEF1B2 RPS6 RPL21 RPS13 NFKBIZ RPL11 RPLP1 AOAH CLEC10A FCER1G HLA-DRB1 CMTM3 EEF2 RPL31 HLA-DMB RPL10A RPL35A RPL7 PLBD1 EIF3K RPS5 FCGR2B ALDH2 RPS14 EIF3F RPL10 RPS27A FCER1A ZWILCH GPBAR1 RPL4 LSP1 HLA-DQB1 CNPY3 FCN1 RPS8 EEF1A1 RPL7A RPL19 IFT20 RPL18A ZFP36 RPS3 RPL29 RPL5 CORO1A RPS4X RPS7 HNMT HLA-DQA1 CPVL PILRA FXYD5 LETMD1 CD74 RPS15A EEF1D DOK2 SLC25A6 EIF3L HLA-DPB1 RPS27 CX3CR1 RPL15 MS4A6A ERCC1

Column: NIHMS1605899-supplement-1.xlsx-ST3e_caSLE_Bcells-Unnamed_1
Genes (96): IRF1 PDE4B YBX3 ICOSLG RNF139 DNAJB1 TGIF1 DDIT4 HERPUD1 DDIT3 CLEC2B NR4A1 SELL BTG2 H3-3B KLF4 STK17A ARL4A CYCS H1-10 ZC3H12A APLP2 VCPKMT CHMP1B HLA-DQA2 CDKN1A TUBA1A IL6 SELENOK HVCN1 PIM2 VPS37B GPR18 PTGER4 SC5D IER2 CCR7 RPS4Y1 NFKBIA FCER2 MYADM ZFP36L2 HES1 BCAS2 JUNB PPP1R15A DUSP1 GADD45B TCOF1 CD83 ZNF331 DNAJB9 LY9 PMAIP1 YPEL5 IFRD1 SOCS3 RHOH SLC2A3 CD55 FOSB ZFP36 TSC22D3 FTH1 TAGAP OSER1 SKIL PIK3IP1 CHPT1 SESN1 JUN PRR7 FOS CXCR5 EIF1B TENT5C IL4R NR4A2 PELI1 CXCR4 SERTAD1 EIF1 CREM CSRNP1 BTG1 CD69 DUSP2 SIAH2 CYTIP BIRC3 NFKBID SNX9 PLPP5 ALG13 HIF1A RGS16

Column: NIHMS1605899-supplement-1.xlsx-ST3e_caSLE_Bcells-Unnamed_5
Genes (98): RPS24 RPL35A RPS11 AFF3 EEF1B2 RPL13 RPL21 RPL23 MT-CO3 RPL38 RPL24 RPL10A MT-ATP6 COL19A1 RPL15 RPL6 RPL13A RPL37A NACA RPL29 RPL28 RPS18 RPS27A RPL9 BACH2 C12orf57 RPL34 RPL5 RPS6 RPS4X RPL32 NOP53 RPL26 MT-ND2 RPL18 RPL23A RPS10 RPLP2 RPS8 RPL12 RPL18A RPS9 RPSA IL4R TPT1 RPL4 RPL7A RPS3A RPS12 FCER2 RPS21 MT-ND4 RPS7 RPL27 RPL22L1 SLC38A11 TOMM7 MEF2C MT-CO1 RPL19 RPL11 RPS15A RPS20 RACK1 SLC2A14 NAP1L1 SNX29 RPL30 RPS19 RPL35 CD37 RPS13 TCL1A MT-ND4L GNLY PLPP5 MT-ND3 RPL22 RPL7 EEF1A1 MT-ND1 RPS3 CALHM6 RPL10 RPLP1 UBA52 RPS16 REL RPL3 CXCR4 MT-CO2 RPS23 MT-CYB MT-ND5 RPS5 RPL37 SORL1 RPS25

Column: NIHMS1605899-supplement-1.xlsx-ST3e_caSLE_Bcells-Unnamed_9
Genes (96): RPS14 RPL10A MT-ND5 RPS13 RPL11 RPL13A GAPDH RPL32 RPL39 RPS3A NACA HLA-C RPL6 HSPA8 RPL28 RPS15 RPL23A RPL36 RPS29 RPL7A RPL30 EEF1A1 RPS4X MT-CO3 MT-ND3 MT-ND1 RPS10 RPS20 MT-CO2 RPL27A RPL27 RPS12 RPL10 RPL26 MT-ATP6 RPL41 MT-ND4 RPL38 MT-ND2 RPL29 EEF1B2 MT-CYB RPS18 COTL1 RPL21 RPL13 RPL5 RPL36A RPS28 RPL31 RPS7 ITGB1 TOMM7 HLA-B S100A4 RPS8 RPL7 CRIP1 UBA52 SLC25A6 TPT1 RPS6 RPS21 RPL4 RPL34 CD27 RPLP1 ACTG1 RPSA TNFRSF13B RPLP2 RPS27A RPS15A RPL37 RPS23 RPL18 RPS3 RPL14 VIM RPL22 RPL3 RPS27 S100A6 RPS16 RPL19 EEF2 LTB RPS11 RPL35A RPS2 B2M RPL9 MT-CO1 RPS25 S100A10 RPL37A

Column: NIHMS1605899-supplement-1.xlsx-ST3e_caSLE_Bcells-Unnamed_13
Genes (98): ZBP1 COX5A ISG20 STAT1 H2AC6 ITM2C CCND3 IFI44 NT5C3A MZB1 PARP9 DDX60 SP110 TSC22D3 LY6E PARP14 S100A9 UBE2L6 LGALS3BP HBB PPM1K GADD45B S100A8 IFIT2 USP18 XAF1 OAS3 MX1 CHMP5 TCL1A PLSCR1 CLEC2D IFIT3 STAT2 SAMD9L OASL IFITM2 PHF11 IFITM3 CMPK2 HBA2 IFITM1 CD69 OAS2 TRIM22 MX2 HERC5 CARD16 TXNIP IFI16 DUSP1 RNASE6 CIMAP1B CD79B HERC6 IRF9 TMEM123 IFI6 TYMP TNFSF10 CLEC2B MT2A HLA-A IFI35 BST2 IFIT1 HELZ2 ISG15 NMI CD72 LAP3 CYCS HSH2D B2M GBP1 BTG1 EIF2AK2 ITM2B IFI27 SAMD9 HLA-DRB5 OAS1 SUB1 VPREB3 IFI44L PSME2 DRAP1 RABGAP1L RSAD2 LGALS9 SHISA5 PSMB9 CD38 IRF7 C1orf162 EPSTI1 IGFBP4 MRPL44

Column: NIHMS1605899-supplement-1.xlsx-ST3e_caSLE_Bcells-Unnamed_17
Genes (87): ADK SYT17 HLA-DOB TCTN1 MMP17 PCDH9 ZNF318 TAGAP COL19A1 APLP2 CNTNAP2 AGPAT5 DBNDD1 CLEC4A MARCKSL1 SARAF BTLA EAF2 CXCR4 NCF1 TSPAN13 DIPK1B CDHR3 SNX22 SESN1 ABCB4 SNX29 SEC62 STRADB EPB41L2 ABCB1 ATP6V0A1 LTA4H CCDC32 C1orf162 MEF2C BACH2 NIBAN3 SPINK2 RNASE6 FMO5 FCRL1 CDCA7L BLOC1S2 HHEX CHPT1 HLA-DMB TCL1A TANC2 STX7 ZCCHC18 GCNT1 SKAP1 ZCCHC7 ADARB1 YBX3 MT-ND3 AKAP6 TPST1 LAIR1 HVCN1 NSMCE1 ZDHHC19 TBXA2R IL4R CD22 HYCC1 SELL AFF3 CCR7 BCL7A NT5E P2RY14 TCL1B GPR155 PLPP5 CD200 PSMC6 PLEKHA1 STK17A TRAK2 ZBTB16 FCER2 CALHM6 MT-CYB KCNG1 HOMER2

Column: NIHMS1605899-supplement-1.xlsx-ST3e_caSLE_Bcells-Unnamed_21
Genes (94): GPR183 EPSTI1 IFI27 ZBTB32 LITAF MCL1 HLA-B CD19 CYBA RHOA GRN MX1 HLA-DRA FGR ITGB7 CD52 ATP5F1E SAT1 HCK LY6E COTL1 DAPP1 IFI44L TYMP PPDPF LGALS1 SERF2 ARPC2 SH3BGRL3 MYL6 HSPB1 RGS2 PTPRCAP OST4 CD99 MS4A1 TMSB4X IRAG2 HLA-DRB1 ISG15 UBC HLA-DQB1 LSP1 S100A11 B2M HLA-DPB1 ZEB2 GABARAPL2 SRGN CLIC1 HLA-DPA1 HLA-E EMP3 HLA-DQA1 PSAP ANXA2 THEMIS2 CD74 LY96 ISCU TNFRSF13B CFL1 OAZ1 RHOB YWHAH ACP5 CIB1 TNFRSF1B IFITM2 FCRL5 ACTB HLA-C MT2A MAP3K8 OAS1 IFI6 POU2F2 FCRL2 PLEK SEC61B VOPP1 S100A6 FCRL3 GAPDH CALM2 HLA-A RNASET2 PSMB9 CRIP1 PPP1R14A ARPC1B SUB1 ATP6V0E1 PFN1

Column: NIHMS1605899-supplement-1.xlsx-ST3e_caSLE_Bcells-Unnamed_25
Genes (89): SEL1L3 TSPAN13 STK17B CDC42 TRA2A EAF1 PAN3 PPP1CB C1orf56 TLK1 YBX3 CTNNB1 R3HDM2 C2orf68 SLC12A2 KDM6B TNRC6B SET APOBEC3D ZC3H4 EIF2S3 PIM2 MYADM GIGYF1 WTAP THAP5 EPB42 MDM4 SERPINB9 FAM76A BCL7A C16orf54 CCR7 CD83 BCL11A B3GNT7 CD69 CDC42SE1 IRF2BPL ZFP36L2 ADAM19 HVCN1 EXOSC6 SLC25A37 SRSF6 ZNF165 WDR74 CNOT9 RHOH TAGAP CHP1 RBM6 SKIL TOR1AIP2 CXCR4 CD55 IL4R ZDHHC2 CBX6 BTG1 PLPP5 FCER2 B4GALT1 TMED4 BTG2 TSPYL1 TCL1A PPP3CA SLC30A4 EIF5A FOS RASSF3 LTA4H APOBEC3C INSR UBE2W IAH1 LRRC75A ANKRD40 RASGEF1B FGD2 RGPD5 ADAM17 FOXP1 MIDEAS JUNB ZNF652 HNRNPH1 APLP2

Column: NIHMS1605899-supplement-1.xlsx-ST3e_caSLE_Bcells-Unnamed_29
Genes (96): RPS8 CD37 JCHAIN RPS13 CYB561A3 CLMB TAPT1 H2AC6 CXXC5 SOX4 MID1IP1 RPS4X LAIR1 RPS23 EEF2 RPL27 UBE2E2 MACROD2 RPL6 BLNK SUGCT GRK6 TCL1B CD79B VPREB3 BCL7A RPSA JUP RACK1 PCDH9 CD74 TMSB10 NCF1 ACTG1 OPN3 UCP2 H2BC12 NEIL1 YBX3 TNFRSF17 MZB1 PARP1 SMIM14 RPS24 DERL3 CMTM7 PABPC1 EAF2 STMN1 TNFRSF18 EEF1A1 RPL10 CD38 CDCA7L AEBP1 TSPAN13 H3-3A GNG3 CORO1A CCDC191 PPP1R14A RPLP0 NXPH4 SIAH2 HMCES GAPT HRK CDC25B NPC2 NIBAN3 UTF1 RPL15 CD9 LAT2 MYBL2 TCL1A ACTB SPIB RPL18A ITM2C IGLL5 CD72 EEF1D FCRLA RPS3A LIMS2 ARMH1 LAMTOR5 HNRNPA1 RNASE6 FKBP1A PLD4 MYO1C CD79A LIMD2 LTB

Column: NIHMS1605899-supplement-1.xlsx-ST3f_caSLE_PC-Unnamed_1
Genes (103): XBP1 PSME2 B2M PLSCR1 TAP1 GBP5 CMPK2 LAG3 SPCS3 FCER1G TYMP NDUFV2 NMI IFI35 IFITM3 HERC5 SAMD9L S100A8 IRF7 HLA-B CLEC2D SAR1B TREX1 COX17 ISG15 ERH MGST2 IFI44 UBE2L6 COX5A PIM2 ISG20 CCR2 HBA1 CHMP5 SP100 IFI27 EPSTI1 LAP3 SPATS2L HBA2 STAT1 PTPN2 IFIT1 PSMB9 OAS1 POMP CD38 XAF1 IFITM2 MT2A FAM3C TRIM22 USP18 CASP1 ATG9A PARP14 NOP10 SDC1 UAP1 LY6E IFI27L2 IFI27L1 ATOX1 DRAP1 SUB1 SHFL OAS2 GMPR BST2 EIF2AK2 IFI16 COX7A2 CST3 EIF1AY S100A9 SSR4 HBB SPCS2 NT5C3A IFI44L MX1 SRGN H2AC18 SAT1 IFI6 H1-2 ADAR FCN1 IFIH1 PARP9 IFITM1 TRIM69 MZB1 IFIT3 CDKN2A LGALS9 TNFSF10 ARLN CHIC2 RSAD2 GALNT2 DYNLL1

Column: NIHMS1605899-supplement-1.xlsx-ST3f_caSLE_PC-Unnamed_5
Genes (94): CTSH CTBP1 GNAI2 AHCY TLE5 CD44 TSPAN14 RPS21 RHOQ USF2 SMARCC1 RPS23 MT-ND5 PACS1 PLEKHM2 ZNF487 FCRLA CORO1A FLT3LG ACTG1 HYOU1 MFSD12 RPS3A CD52 CYTH4 DUS1L MT-ND1 ARMC2 PABPC4 EEF1A1 RPSA MT-ATP6 JAK1 DGKZ YPEL3 MT-ND2 SDHC SPTAN1 MT-ND4L LTA4H RPS3 RIPOR2 CD7 NOP53 EIF4B MT-CO1 BIN2 FLNA MT-ATP8 SUN2 MAP4 PABPN1 VIM SLC25A6 SND1 ADISSP KDM5C MT-CO2 GLS SMAP2 RPSA2 TNRC6B MT-ND3 TNFRSF13B EEF2 RPS2 PPP1R14A SLC25A3 PPP1R14B S1PR4 LIMD2 MT-CO3 LTK COL18A1 COCH RABL6 RASGRP2 ITGB7 AHNAK TTLL3 FBL RFNG NAP1L1 MT-CYB LAPTM5 PERP MT-ND4 UBR3 ESYT1 RPL37A MXD4 EIF3L EEF1B2 RBM3

Column: NIHMS1605899-supplement-1.xlsx-ST3g_caSLE_Tcells-Unnamed_1
Genes (98): RPS7 RPS20 RPLP2 MT-ATP6 RPL13 RPS25 RPL13A RPS16 RPL18A RPS18 RPL26 RPS15A MT-ND2 RPL38 NACA EEF1A1 RPS3 RPL35 RPL37A AIF1 RPS10 RPL27A PABPC1 RPL21 RPL7 MT-ND1 RPL11 RPS23 RPS8 MT-ND3 RPS5 RACK1 RPL41 RPL9 UBA52 RPS3A RPS11 RPS9 RPL4 RPS27A RPLP1 RPS28 RPL19 MT-CO1 RPL8 RPS24 EEF1B2 RPL35A RPS13 RPL23A RPL29 TPT1 RPS21 RPSA RPL18 RPS27 NAP1L1 RPL28 CCR7 RPL39 RPL14 RPS6 MT-ND4 RPL36 RPL7A RPL10A FAU RPS2 EIF3E EEF1D RPS15 RPL5 RPL6 RPL30 NOP53 RPS19 RPL37 RPL24 RPS14 RPL15 MT-CYB RPL12 RPLP0 MT-CO3 RPS29 RPL3 RPS4X NPM1 MT-CO2 RPL31 RPL23 RPL22 RPL34 RPL27 RPL32 CD8B RPL10 RPS12

Column: NIHMS1605899-supplement-1.xlsx-ST3g_caSLE_Tcells-Unnamed_5
Genes (89): PTK2 MARCKSL1 RPS27 RPL30 LTB GRAP RPL32 RPL34 RNF175 RPL35A RPL21 SARDH CTSL RPS5 RPL11 ADTRP RPL31 SLC8B1 EDAR TXNIP APP HEMGN ADPRM PIK3IP1 BEX3 GPA33 PLLP NOP53 PDK1 TSHZ2 LDLRAP1 RPL7 CD40LG TRABD2A GIMAP7 ARRDC3 ACTN1 CSGALNACT1 IL6ST RPS8 TRAT1 APBB1 RPS3A MMP28 SUSD3 RPS27A CHI3L2 SELL FCMR RPS23 RETREG1 LRRN3 COL18A1 RPL4 DACT1 RPS13 NOSIP RPS6 FOXP1 LEF1 CELA1 FCGRT CCR7 SOX4 CRLF3 AK5 ANKRD55 CAMK4 CHMP7 LDHB NOG EPHX2 FHIT RPL22 EPHB6 EIF3E CYSLTR1 STMN3 MAL CDCA7L ITM2A TMIGD2 SATB1 PTGIR CD4 SERPINE2 SSBP2 MYC TCEA3

Column: NIHMS1605899-supplement-1.xlsx-ST3g_caSLE_Tcells-Unnamed_9
Genes (96): LY6E ITGB2 MYL6 PPP1CA APMAP PTMS S100A4 ABI3 B2M GZMM ACTB SPON2 IFNG HLA-DPA1 PPP2R5C STOM ADGRG1 GZMH APOBEC3G HLA-DRB1 CFL1 GAPDH CTSC GZMB HLA-C TBX21 ANXA1 ID2 FCRL6 PRSS23 EFHD2 LAG3 DUSP2 C1orf21 PATL2 HCST PLEK PYHIN1 NKG7 CD8A CD63 GSTP1 SAMD3 IL32 FGFBP2 C12orf75 CMC1 HLA-A ZNF683 HLA-DPB1 KLRG1 MT2A MYO1G SH3BGRL3 ARPC5L FLNA HOPX PFN1 ARPC2 GNLY LGALS1 TTC38 CD99 PRF1 GZMA CCL5 SRGN CHST12 LSP1 CD74 PTPRCAP YWHAQ ZEB2 TPST2 S1PR5 CTSW ABHD17A CYBA MYO1F HLA-B CST7 CD52 IFITM2 S100A6 MATK DOK2 FCGR3A CLIC1 RHOC ASCL2 FGR EMP3 LYAR KLRD1 CLIC3 CCL4

Column: NIHMS1605899-supplement-1.xlsx-ST3g_caSLE_Tcells-Unnamed_13
Genes (99): TAGLN2 EEF2 MT-CO3 USP10 FOS TMSB4X ZFP36L2 FXYD5 RPSA RPS18 RNASET2 RPL12 RPL36A RPS8 MT-ND1 RPS7 RPLP1 MT-CO2 FTH1 S100A11 AQP3 RPS28 RPL17 PPP1R15A MT-ND2 CD52 EMP3 PTGER2 RPL11 KLF6 RORA RPL26 RPS4X RPS19 MT-ND5 PLP2 SH3BGRL3 IL32 IL7R VIM RPL8 CRIP1 LMNA S100A6 EIF1 COTL1 RPLP0 RPL36AL TIMP1 MT-CO1 MT-CYB GPR183 ZFP36 RPS21 TRADD RPL27A TNFRSF4 RPL14 RPL34 B2M DUSP1 AHNAK RPL10 TPT1 LTB NFKBIA CD69 RPS2 RPS3 MT-ND3 GAPDH RPL36 RPS29 RPL3 CORO1B S100A10 RPL18 EEF1A1 ANXA2 RPL38 S100A4 RPL4 RPS27A RPS25 HINT1 GSTK1 LIMS1 RPL6 RPL13A RPL23A KLRB1 RPL18A RPL13 ITGB1 TNFAIP3 ANXA1 RPL41 RPL35 RPL39

Column: NIHMS1605899-supplement-1.xlsx-ST3g_caSLE_Tcells-Unnamed_17
Genes (97): ARID5B NCF4 TNFRSF18 EPSTI1 TNFRSF1B IFI44 IL10RA IFI27 CORO1B ICAM2 IFI6 JUN TTC39C SAMSN1 OAS1 ANXA5 PPP1R15A ITGB1 LMNA TYMP LIMS1 FOXP3 LY6E CARD16 ACTB DUSP1 VIM TRAT1 SRGN HLA-A TNFRSF4 KLF6 IL2RA PLP2 OPTN ISG20 IFI44L COTL1 PBXIP1 IFI16 DUSP4 ISG15 S100A6 HERC5 RILPL2 S100A4 LGALS1 CRIP1 S100A10 TMSB4X EZR TIMP1 MX1 B2M ICA1 RNASET2 SAT1 FTH1 CD52 GSTK1 IL32 CCR6 LTB LPAR6 YWHAH PMAIP1 TIGIT SPATS2L GATA3 TXN AQP3 ANXA2 GAPDH CTLA4 RGS1 BIRC3 IFITM1 SH3BGRL3 TRADD MAF FXYD5 CD69 CD82 TAGLN2 ALOX5AP IFIT3 RORA GPR183 XAF1 EMP3 LGALS9 CLDND1 MYL12A ITM2A UBC RTKN2 S100A11

Column: NIHMS1605899-supplement-1.xlsx-ST3g_caSLE_Tcells-Unnamed_21
Genes (99): SYNE2 NCR3 SRGN ZBTB16 ZFP36L2 ARL4C DUSP1 SLC4A10 EOMES GTF3C1 RUNX3 MT-CO1 FOSB C12orf75 MT-ND2 IL32 DUSP2 XCL2 EML4 ZC3H12A CYBA SRSF2 MYO1F MT2A MT-CO2 CKLF SRSF7 CXCR4 ID1 S100A4 TNFAIP3 MAP3K8 CCL5 MT-CO3 GZMM ID2 NKG7 H3-3B CEBPD MATK BHLHE40 KLRG1 HLA-B SH3BGRL3 TGFB1 SAMD3 EZR JUN MAFF IFRD1 CLIC1 FOS PPP2R5C B2M KLRB1 FYN FOSL2 CD69 ATG2A GADD45B UBC IL2RB CST7 NR4A2 LYAR HLA-A IER2 GZMK ZFP36 GZMA LAG3 CMC1 PMAIP1 PIK3R1 PFN1 XCL1 ANXA1 UBB MT-CYB SH2D1A CD99 CD74 TUBA4A CTSW TENT5C RGS2 CXCR3 HSPA5 HCST HOPX JUNB CSRNP1 NFKBIA LITAF GUK1 BTG2 HLA-C REL STOM

Column: NIHMS1605899-supplement-1.xlsx-ST3g_caSLE_Tcells-Unnamed_25
Genes (98): OAS1 EPSTI1 IRF7 SELL IFI44 SP100 HELZ2 CD14 IRF9 STAT2 IFI35 LTB IFI6 S100A9 GIMAP7 HERC6 SP110 TMEM123 LAP3 CIMAP1B TYMP PIK3IP1 TNFSF10 BST2 CSTA LGALS3BP HSH2D MNDA VCAN STAT1 ISG20 OAS3 USP18 TARBP1 XAF1 PARP10 MX1 EIF2AK2 S100A12 IFIT5 ADTRP NT5C3A SAMD9L LY6E PIM2 CCR7 ISG15 IFIT1 LGALS9 SPATS2L JCHAIN SHFL IFI44L RSAD2 IFI27 HBB S100A8 FCN1 GPR155 UBE2L6 IFITM3 DHX58 PPM1K MT2A PNPT1 AIF1 HERC5 FKBP5 DDX60 OAS2 MX2 RIGI OXNAD1 IFI16 SCGB3A1 PARP9 MYC GBP1 BIRC3 DDX60L LYZ TREX1 IGLL5 TRIM22 IFIT2 IFIT3 ADAR LAMP3 CISH CHMP5 SAMD9 TXNIP PLSCR1 CMPK2 HES4 CST3 PARP14 IFITM1

Column: NIHMS1605899-supplement-1.xlsx-ST3g_caSLE_Tcells-Unnamed_29
Genes (82): ARRDC3 CAMK4 TMED4 SRSF6 PER2 ZC3H4 RGPD5 CNOT9 THAP5 CD3G RASA4 TNRC6B FAM76A XYLT2 PABPC1 ADAM17 ACTN1 CBX6 GAN JAK3 SELL OSBPL10 WTAP SLC25A37 ADTRP PAQR7 ZNF652 C1orf56 RPL34 FOXP1 TLK1 TSPYL1 MDM4 RPS13 LDHB CDC42SE1 CASP2 CCR7 IL6ST STK17B LEF1 CDC42SE2 NOG SOX4 PPP1CB FHIT GIGYF1 RPL21 CHP1 DHRS3 CTNNB1 AK5 B4GALT1 PIM2 TMEM120B PAN3 INSR HNRNPH1 CHMP7 PPP3CA MORC2 STRN3 LRRC75A TSHZ2 C2orf68 RASSF3 C16orf54 ADNP EIF2S3 R3HDM2 EXOSC6 ANKRD55 SET TRA2A ANKRD40 TOR1AIP2 RASGEF1B EPPK1 LONP2 PDK1 SAR1A CDC42

Column: NIHMS1605899-supplement-1.xlsx-ST3h_caSLE_NK-Unnamed_1
Genes (87): BCL11B GZMM FCGR3A SYTL2 LY9 CLIC3 CNNM4 CMKLR1 MATK LCK JAKMIP1 CST7 ABHD17A MT-ATP6 FEZ1 NEIL1 MT-ND4L MT-ATP8 MT-ND2 CD3E DNAJB1 KLRG1 MT-CO1 MGAM MT-ND3 SIGLEC7 RAB11FIP5 PCBP4 SYNE2 CCL5 USF2 TNF CCL4 S100A4 CD160 MYO6 CD3G ZFYVE28 CD99 SORL1 HOPX PYHIN1 RBFOX2 GPA33 LBH YPEL3 ANKH ABCC2 FCRL3 TIGIT TPRG1 MT-CO2 HIP1R CCL3 FGFBP2 PDZD4 GLIPR1 JUNB CYBRD1 FCRL6 CEMIP2 AGAP1 CD8B CEP78 ALAS2 CD8A COL6A2 ZBTB16 MT-CO3 CD3D PPP2R5C SELENOM GTF3C1 DRC2 SSBP3 GAB3 MT-CYB MT-ND1 FADS3 MT-ND4 MT-ND5 MYBL1 BOK SPOCK2 KCNE5 LYAR KDM7A

Column: NIHMS1605899-supplement-1.xlsx-ST3h_caSLE_NK-Unnamed_5
Genes (97): AGTRAP DHRS7 ITGB2 SYNGR1 TLE5 KIR2DL3 KIFC3 CHST2 KIR3DL2 ACTB PRF1 S100A6 PRSS23 SPON2 CDC42 MDM4 CHP1 EFHD2 LAIR1 CAPN5 GZMA PPP2R5C ERBB2 PCSK5 CMKLR1 S1PR5 PTGDS HNRNPH1 GZMH ARPC2 PCDH1 B4GALT1 C1orf21 LSP1 CEBPB FCRL6 IGFBP7 GIGYF1 C1orf56 CDC42SE1 GTF3C1 RASSF4 CD247 AK5 GOLM1 TIMP1 CX3CR1 PSAP PFN1 ZNF683 MYOM2 F2R FGFBP2 CERCAM ADGRG1 C16orf54 CCL4 ASCL2 GZMB DAB2 CST7 S100B KIR3DL1 ABI3 APLP2 ABHD17A HES6 SUN2 C12orf75 CYBA TTC38 NKG7 PALLD BIN2 CBX6 MARCKSL1 S100A4 ITGB7 FCGR3A CLIC3 LGR6 MTSS1 LAIR2 FEZ1 SIGLEC7 CD6 NHERF1 LAPTM5 NMUR1 AKR1C3 DOCK5 CAP1 APMAP APOBEC3C CD99 SLC1A7 RPS4Y1

Column: NIHMS1605899-supplement-1.xlsx-ST3h_caSLE_NK-Unnamed_9
Genes (100): RPL21 RPS2 RPL35A RPL19 RPL41 RPS9 RPL18 RPS8 RPL12 RPL31 RPL36 RPS29 RPS18 RPL18A RPL37 RPL32 NFKBIA RPL10A XCL2 RPS3A IL7R RPL26 RPL6 RPS19 RPL3 RPS23 SPTSSB RPL9 RPL29 RPS15A ZFP36L2 RPS4X RPS16 RPS27 MAFF PABPC1 RPS10 RPS20 RPL10 CAPG RPL4 RACK1 RPL28 RPL27A XCL1 RPS15 RPL30 RPL27 RPS12 RPL5 RPLP2 RPS7 RPS27A RPL7A RPL23A RPL7 RPLP0 TPT1 RPSA RPS14 RPL23 RPL35 FXYD5 FOS RPS3 RPS24 RPL39 RPS5 TCF7 NOP53 RPL8 RPL36A CD44 RPL34 RPL13A RPL13 EEF1A1 RPS13 CD74 RPL11 RPL14 RPS6 RPLP1 RPS25 GZMK RPL15 BTG1 RPL37A EEF1B2 COTL1 CMC1 LTB DUSP2 SELL KLRC1 RPL24 RPS21 RPS28 GPR183 RPL22

Column: NIHMS1605899-supplement-1.xlsx-ST3h_caSLE_NK-Unnamed_13
Genes (99): SUB1 PSME1 ISG15 CARD16 IFI35 COX6C HNRNPA2B1 KLRD1 TYMP CYBA DRAP1 HMGB2 UBE2L6 PRF1 DBI GZMA ACTB LY6E MYL12A PLAAT4 HLA-B IRF7 S100A8 IFITM3 OAS1 GZMB ABI3 PFN1 IFI44 IFI44L IFI27 UBB LGALS9 STAT1 ARPC3 RAP1B S100A9 SAMD9L CCL4 BST2 EIF2AK2 EPSTI1 IGFBP7 CST7 ALOX5AP PSMA4 OAS2 HLA-C MT2A RAC2 SRGN B2M IFITM2 COX8A IFITM1 PSME2 TRIM22 SAMD9 ANXA2 TMSB4X GAPDH CD247 SP100 IFIT3 PSMB8 PTPRCAP S100A11 CD53 H2BC12 SERF2 TAP1 CD38 GNG5 S100A6 TMSB10 CMPK2 HLA-A SH3BGRL3 XAF1 ISG20 LGALS1 SPON2 TXNIP MYL6 PARP9 IFI16 NKG7 PLSCR1 CX3CR1 MX1 FCER1G PLAC8 USP18 PSMB9 IFI6 EMP3 POMP SHISA5 ARPC2
